Paper: PMC11993734
Source: Rummagene, which extracts columns of genes from supplementary tables. Genes are given as human symbols even where the study used another organism, and not in the table's order.

Column: 41420_2025_2431_MOESM2_ESM.docx-0-Gene
Genes (32): DCPS TMEM201 EPDR1 AK5 PTDSS2 MSTN ASB6 ARFGEF1 AKT1 POTEJ DCAKD ACVR2A SIX1 MT1F NTHL1 CAMK1D IFRD1 NEU1 CARS2 H1-0 HEXB EPHX1 SNX18 ASCC2 ACTR1B TMX4 MAP4K4 PKM SQSTM1 MTFP1 PLD6 HBB

Column: 41420_2025_2431_MOESM2_ESM.docx-1-Gene
Genes (12): PKM SQSTM1 ANO10 MSTN POTEJ EPHX1 DCPS AKT1 ACTR1B HEXB C5orf24 MAP4K4
